Paper: PMC6904561
Source: Rummagene, which extracts columns of genes from supplementary tables. Genes are given as human symbols even where the study used another organism, and not in the table's order.

Column: 41467_2019_13561_MOESM12_ESM.xlsx-Sheet1-Gene
Caption: activity in vitro but recent studies have reported conflicting results about its in vivo target**9**  Supplementary Data 9
Genes (188): ACP2, ACTB, ADPGK, AIP, ALDH18A1, ALKBH7, AMH, AMOT, AMOTL2, ANKRD11, ANKRD54, AP2A2, AP5B1, ARPC2, ATP5F1D, BAHCC1, BCAR1, BCAR3, BCL7A, BCR, BLCAP, BLTP2, BRD1, BRD4, C2CD2L, C9orf40, CARD19, CBX4, CBX6, CD81, CDK16, CELSR2, CELSR3, CENPO, CHAMP1, CHCHD10, CHLSN, CHPF, CHPF2, CKAP2, COMTD1, CSTF2T, CTNNBL1, CYC1, DGCR8, DNAJB5, DNPH1, DTX3, DUS1L, DYRK1A, EBP, ECHS1, EIF4G1, EIF5, ELAC2, ELOF1, EMX1, ESRRA, EXT2, FABP5, FAHD1, FAM20C, FAM229A, FAM234A, FAM89B, FEM1A, FOXD3, GLI2, GMEB1, GRB2, GRK2, GTPBP3, H1-4, H2BC12, HNRNPU, HOXA13, HOXA3, HUNK, IER5, IFNGR2, IMMT, IVD, JMJD4, KAT8, KIAA2013, KIF26A, KIFC1, KLF15, LRRC61, MAP2K1, MAP2K7, MAZ, MCM5, MCRIP2, MCRS1, MDP1, MECP2, MGAT2, MLLT1, MRPL17, MRPL37, MRPL49, MRPS7, NCAPH2, NCBP2, NCLN, NOB1, NOP56, NUP188, PACS2, PAQR4, PHKG2, PHRF1, PIGV, PKMYT1, PLXNB2, POLR1G, POM121, PRKRIP1, PRPF19, PRRC2A, PSMC3, PTOV1, PTPRS, RAD23A, RANGAP1, RCC2, RERE, RGS16, RHOQ, RPL14, RPS2, RPTOR, RPUSD2, RRS1, SEC13, SF3A2, SFPQ, SH3GL1, SH3PXD2A, SHARPIN, SLC1A5, SLC25A10, SLC25A29, SLC33A2, SLC4A2, SLC6A15, SLC7A3, SLC7A6OS, SMG5, SPTBN2, SRRM2, SSBP4, SUMF1, SZRD1, TAF5L, TBCC, TCF25, TELO2, TEN1, THOP1, TICRR, TKT, TMEM107, TNRC18, TPTEP2-CSNK1E, TRABD, TRIP6, TSKU, TSSC4, UBC, UBIAD1, USP5, VEZT, VPS51, WDR1, WDR82, YTHDF3, ZHX2, ZNF16, ZNF316, ZNF32, ZNF587, ZNF696, ZNF71, ZNF786, ZWINT, ZYX

Column: 41467_2019_13561_MOESM10_ESM.xlsx-Sheet1-Gene
Caption: identify other METTL16-dependent sites and found 602 throughout the transcriptome (Fig. 4c; Supplementary Data **7**)  Supplementary Data 7
Genes (423): A1BG, ABCA3, ABCF1, ABL2, ACIN1, ACTN4, ACTR1B, ADCY1, ADGRB2, ADH5, ADNP2, ADPGK, AGAP4, AGAP6, AHCYL1, AKAP13, ALDOA, ALKAL1, ANKH, ANKHD1-EIF4EBP3, ANKRD10, ANKRD27, ANKS6, AP1AR, APCDD1, APOLD1, ARHGAP22, ARHGAP35, ARID1B, ARL4C, ARMCX6, ASPHD2, ASXL1, ATP6V0A1, ATP6V1A, ATP6V1E1, B4GALNT1, BCAM, BCORL1, BICRAL, BIVM-ERCC5, BLTP3A, BRD3, BRI3BP, BSN, BTF3, BTN2A1, BTNL9, C12orf43, C14orf132, C3orf18, C6orf89, CA8, CACHD1, CAMKK1, CAP1, CARS1, CASP8AP2, CCDC57, CCNK, CD2BP2, CDADC1, CDK13, CDK5R1, CDYL, CELSR1, CELSR3, CENPV, CEP97, CFDP1, CHD2, CHDH, CHST10, CHST14, CISH, CIZ1, CLPB, CNNM3, CNNM4, COASY, CRCP, CREB1, CREBBP, CRTAP, CRTC1, CSNK1D, CTC1, CTIF, DACT1, DDN, DIDO1, DISP1, DNAJB12, DOCK3, DOP1B, DPY30, DRAP1, DUSP3, DYRK1A, DYRK3, ECE1, EGFL7, EHMT1, EIF2AK1, ELK4, ELP6, ENOSF1, EP400, EPB41, EPS15L1, ESRP2, EXOSC6, EXOSC8, F8A1, FAT1, FBXO10, FBXO17, FBXO34, FBXO46, FCF1, FIZ1, FKRP, FLAD1, FMNL3, FOXK1, FOXO3B, FOXO4, FOXRED2, GABPA, GASK1A, GATB, GCFC2, GFOD2, GJC1, GLG1, GLO1, GLOD4, GMEB1, GNAO1, GNAZ, GPRIN1, GTF3C4, HBP1, HEATR3, HGSNAT, HS6ST1, HSD11B1L, HTT, HUNK, IKBIP, IL17RB, INF2, ING5, IQCC, IRS2, ISG15, ITCH, ITGAE, ITPKA, JUNB, JUND, KAT6A, KAT7, KBTBD7, KCNC1, KCNJ4, KDM6B, KIAA1671, KIAA1958, KIDINS220, KIF1B, KIF24, KIRREL1, KLF10, KLF11, KLF13, KLHL11, KLHL18, KLHL21, KMT2A, KMT2D, KRT8, LARGE1, LATS2, LDLRAD3, LIG1, LOC102724428, LRFN3, LRIG2, LRRC14, LSM10, LSM14A, LYPLAL1, MACIR, MAF, MAFB, MAGEA6, MAN2C1, MAP2K7, MAPK1IP1L, MAT2A, MBD1, MBOAT7, MCCC2, MECP2, MED13L, MED16, MED4, METTL16, MFHAS1, MGA, MGAT3, MORC2, MRNIP, MTCL2, MTDH, MTR, MYLIP, NAA40, NCAPG, NCKIPSD, NEO1, NFATC3, NKRF, NONO, NOP58, NOTCH1, NPAS1, NPIPB5, NQO2, NUFIP1, NUFIP2, NUP93, NUPR1, NXPE3, OGFOD1, OGFR, OLFM2, OSER1, OTUD1, P2RY11, PABPC4L, PAQR8, PARS2, PCMTD2, PCNT, PCNX2, PDIK1L, PDXK, PELI2, PELP1, PHC1, PHF20, PHLPP2, PHYHD1, PIAS1, PIEZO1, PIN4, PIP5K1C, PLEC, PLEKHG2, POLE3, POLR1A, POLR2A, POP1, POU3F2, PRDM15, PRDX6, PRPF31, PRRC2B, PSMD6, PTCD1, PTGR3, PTS, PWWP2B, PXYLP1, QSER1, R3HDM2, RAB28, RAB33B, RAPH1, RBM33, RBSN, RFC2, RFX7, RGMA, RIC1, RILPL1, RNF111, RNF167, RNF169, ROBO1, RPRD1B, RPRD2, RPTOR, RREB1, RRM2, RTL10, RUSF1, SACK1G, SAE1, SAYSD1, SBK1, SCCPDH, SDK2, SEC13, SEC24A, SETD7, SFMBT2, SH3BP2, SIRPA, SIRT5, SLC25A43, SLC5A6, SMCR8, SMOC1, SNRNP48, SNRPD2, SOCS5, SOX4, SOX8, SPATS2, SPDYC, SPG7, SPRTN, SRGAP2, SRSF11, STYXL1, SUFU, SULF1, SUPV3L1, TAF7, TATDN2, TBC1D24, TBCE, TCEANC2, TCOF1, TEKT2, TENT4A, TES, TFAP4, TFDP1, THUMPD1, TIMM22, TLK2, TLN2, TM9SF3, TMCC1, TMEM109, TMEM127, TMEM192, TMEM201, TMEM43, TMEM59, TNC, TNRC18, TOB2, TRAF3, TRAPPC12, TRIM13, TRIO, TRMT44, TSC22D3, TSHZ1, TSPEAR, TTC28, TTL, TUBB6, UBTF, UCN, URB1, USP53, USP6NL, UTP25, VPS37B, VSTM2L, WDR27, WDR33, WDR46, WDR76, WSCD1, XKR8, XXYLT1, YWHAG, ZBED1, ZBTB21, ZBTB45, ZBTB6, ZC3H4, ZCCHC2, ZDHHC3, ZFP36L2, ZKSCAN1, ZKSCAN3, ZKSCAN5, ZMAT5, ZMYM3, ZNF264, ZNF275, ZNF276, ZNF318, ZNF33B, ZNF398, ZNF485, ZNF496, ZNF554, ZNF555, ZNF592, ZNF618, ZNF619, ZNF627, ZNF638, ZNF646, ZNF678, ZNF74, ZNF77, ZNF775, ZNF865, ZRANB1, ZSCAN12, ZSCAN25, ZSCAN9, ZSWIM9

Column: 41467_2019_13561_MOESM13_ESM.xlsx-Sheet1-Gene
Caption: FTO overexpression indeed caused m6A reductions at 373 sites transcriptome-wide (Fig. 7b–e; Supplementary Data **10**)  Supplementary Data 10
Genes (290): ABCF1, ACIN1, AGAP9, AKAP17A, ALG5, ALKAL1, AMZ2, ANKRD6, APCDD1, APOLD1, ARAF, ARHGEF4, ATP6V1A, ATP6V1C1, ATP7B, ATRX, B3GALT6, BAG5, BAZ1A, BCL2L12, BFAR, BICRAL, BLM, BMP2, BOD1, BRCA1, BRD2, BRWD1, C2orf69, CACUL1, CAND1, CBLL1, CCDC106, CCDC174, CCDC57, CCSAP, CCT2, CDC5L, CDC7, CDK13, CDK5RAP1, CDS1, CDX2, CELSR1, CEP290, CHST14, CTSC, DCBLD2, DCPS, DDA1, DDB1, DDX21, DERL3, DESI2, DKC1, DNAJA3, DNAJC30, DZIP1, ECE1, EFNB1, EHD1, EI24, EIF2AK1, ELP6, EMC7, ERCC6L, ERF, EXOC8, EXT1, EXTL2, F8A1, FAT1, FBXO34, FGFR1, FKBPL, FOXG1, FOXK1, FZD10, GALT, GFOD1, GGA2, GPATCH11, GPATCH4, GPBP1, GPBP1L1, GPC4, HADHA, HAT1, HEATR3, HEG1, HP1BP3, HPF1, HSF1, IFT57, ILF3, IP6K1, IPO9, IREB2, IRS2, ISCU, JAGN1, JRK, KAT6B, KBTBD6, KCNJ4, KHDC4, KIAA0319L, KIAA1958, KIDINS220, KIFC1, KLF11, KMT2D, KPNA5, KTI12, LEPROT, LINGO1, LRFN3, LRRC8D, MAGOH, MAVS, MBOAT7, MDM4, MDN1, MED13L, MEX3C, MFSD8, MIMS1, MIS12, MKS1, MLLT10, MOB4, MPHOSPH8, MRPS25, MTDH, MTR, NDUFA5, NDUFC1, NDUFS4, NFE2L2, NIN, NMT1, NOTCH1, NRBF2, NRTN, NSFL1C, NSMCE2, NUCB2, NUFIP2, NUP153, NUPR1, NUS1, NXN, ORC4, ORMDL1, OTUD4, PAIP2, PALM2AKAP2, PCMTD2, PCNX1, PDE7A, PDZD8, PELI2, PFDN6, PHKG2, PHYHD1, PIAS1, PIAS4, PIGT, PIH1D1, PIP5K1A, PLK4, PLRG1, PNISR, POM121, PPME1, PRDM2, PRDX3, PREPL, PRR7, PRRC1, PTCD1, PTRH2, PUM1, RAB33B, RABGAP1L, RANBP6, RAPH1, RBM12B, RBM15, RCC1L, REXO4, RHBDL3, RHOG, RND3, RNF169, RNFT2, RPL30, RPS6KA1, RSBN1, SDAD1, SDE2, SEL1L, SERPINF1, SERTAD4, SETD7, SH3D19, SHMT2, SKIC3, SLC25A36, SLC25A37, SLC35A2, SMCR8, SMG5, SNAI2, SNX13, SNX5, SP3, SRSF1, SRSF11, STRADB, SUPT4H1, SUPV3L1, SYNJ2, TAF7, TASOR2, TAX1BP3, TBCE, TCEANC2, TCF3, TEKT2, TFDP1, THUMPD3, TIA1, TIMM17A, TMEM94, TNFRSF13C, TRAF3, TRIM11, TRIP6, TSC1, TSHZ1, TSLIG2, TSPYL4, TUT4, UBA3, UBB, UGGT1, USP38, USP39, USP6NL, VANGL2, VKORC1L1, VPS54, WAC, WASF2, WDR20, WDR27, WDR76, XBP1, ZBED4, ZBTB21, ZBTB35, ZBTB39, ZBTB6, ZC3H11A, ZC3H13, ZCCHC2, ZMYM1, ZNF121, ZNF148, ZNF184, ZNF266, ZNF317, ZNF358, ZNF445, ZNF449, ZNF526, ZNF527, ZNF567, ZNF576, ZNF587, ZNF700, ZNF711, ZNF714, ZNF77, ZNHIT3, ZNRF3, ZSCAN12, ZSCAN2, ZYG11A

Column: 41467_2019_13561_MOESM11_ESM.xlsx-Sheet1-Gene
Caption: to identify m6A with RML accumulation in Alkbh5-KO cells (Supplementary Fig. 5a; Supplementary Data **8**)  Supplementary Data 8
Genes (546): AAR2, ABCA7, ABCC10, ABCC5, ABHD14B, ABHD15, ABRACL, ACAD8, ACAT2, ACOT2, ACP1, ACP2, ACTG1, ACTR5, ADGRL2, ADPGK, AGAP4, AGPAT2, AKAP12, AKNA, ALAS1, ANKLE2, ANKRD13D, ANKS6, AP2A2, AP3D1, AP3S1, AP5B1, APBA2, ARFGAP1, ARHGEF2, ARID1A, ARPC5, ASB6, ASNSD1, ASPNAT, ASS1, ATP5MC1, ATRAID, B3GALT6, B4GALT2, B4GALT3, B9D1, BAD, BAG4, BAMBI, BANF1, BBC3, BCAR1, BCL2L11, BCORL1, BLCAP, BLVRB, BRD3OS, BRSK2, BSCL2, BSDC1, C11orf58, C11orf68, C1GALT1C1, C1orf115, CARD19, CARD8, CARS1, CARS2, CBS, CCDC106, CCDC25, CCNA2, CCNB1, CD83, CDAN1, CDC42SE1, CDCA5, CDK2AP1, CDK4, CDT1, CENPV, CEP72, CFAP119, CFL2, CHAC1, CHCHD1, CHMP2A, CHPF2, CHTOP, CHURC1-FNTB, CIRBP, CISD3, CLASP1, CLBA1, CLCC1, CLCN7, CLPP, CLTA, COL18A1, COL6A1, COL6A2, COPB1, COPS7A, CPVL, CREBL2, CRY2, CSF1, CTBP2, CTSD, CYBC1, DAP, DDI2, DDIT4, DDX51, DEAF1, DEF8, DENND10, DESI2, DGCR2, DHRS7B, DLD, DNAL4, DNASE1L1, DNLZ, DOCK3, DTX3, DYRK4, DZIP1L, ECH1, EDC4, EDEM2, EEF1D, EHD4, EHMT1, EIF1AD, ELK1, ELP4, EMC6, EMC8, ENTPD6, EP300, EP400, ERF, ETS2, EVA1B, EXOSC1, EZH1, FAAP100, FABP5, FAM120A, FAM13A, FAM234A, FAM241B, FANCD2, FBXL15, FBXL5, FDPS, FKBP2, FKBP8, FLVCR1, FMC1-LUC7L2, FOXA1, FOXK2, FUCA1, FYN, G3BP2, GABARAP, GADD45A, GADD45GIP1, GCAT, GGCT, GLO1, GLYCTK, GMFB, GNB1L, GNL1, GNPDA1, GNPTG, GORASP1, GTF3C6, GTPBP2, HDAC1, HERPUD1, HES6, HEXD, HGS, HINFP, HLA-A, HM13, HMGA1, HOXD9, HPS1, IDS, IFIT5, IGSF8, IL17RA, IMP3, INO80B, INO80C, INSR, INSYN1, INTS5, ITGA5, IVD, JDP2, JKAMP, JMJD7, JOSD2, KBTBD4, KCNG1, KCTD15, KCTD5, KDM2A, KHK, KIAA0319L, KIAA0930, KIAA1671, KIZ, KLC4, KLHL36, KLHL42, KLRG2, KMT5A, LARS1, LDLR, LENG8, LEO1, LGR4, LIN37, LMX1B, LRFN1, LRP5, LRRC75B, LRWD1, LSM1, LYSMD4, MACROD1, MAFB, MAFK, MAP2K1, MAP2K3, MAP3K10, MAP3K11, MAPK12, MAPK8IP1, MARS2, MAVS, MAZ, MBOAT7, MCAT, MCL1, MCTS1, MEPCE, MESD, MFHAS1, MGAT5, MIDEAS, MIDN, MIEF2, MIER1, MINPP1, MLST8, MOCS1, MOGS, MON1A, MORF4L2, MPC2, MPPE1, MRPL10, MRPL17, MRPL18, MRPL35, MRPL4, MRPS10, MRPS18B, MRPS2, MRPS25, MRPS7, MTDH, MTSS2, MVB12B, MYH10, MYL6, NADK2, NAGLU, NANS, NAXD, NBEAL2, NCK1, NCOA4, NDUFA6, NECTIN2, NEIL1, NF2, NGRN, NIN, NME4, NMRAL1, NOCT, NOL10, NOP14, NRARP, NRSN2, NSMCE1, NUDT2, NUDT3, NUDT5, OAZ2, OBSL1, OLIG2, OPA3, OS9, OSBPL2, OTUD7B, P3H4, PAFAH1B1, PAQR8, PARS2, PCBP2, PCDH10, PCDH7, PCNA, PCNX2, PCNX3, PCSK7, PDCL, PDIK1L, PDRG1, PELP1, PFKM, PHF23, PHF5A, PIGT, PITX2, PKD1, PKDCC, PLEKHM1, PLS3, PMAIP1, PMF1, POLR2L, POPDC3, PPAN, PPIL2, PPM1G, PPP1R14A, PPP1R16A, PPP1R26, PRAME, PRELID1, PRKRIP1, PRMT2, PRPS1, PRPSAP2, PRR14, PSMC5, PSMC6, PSMD8, PSMD9, PSPH, PTBP1, PTRH2, PVR, PYCR3, PYGB, PYM1, QPCTL, QPRT, RAB11FIP3, RAB1A, RABL6, RALGAPB, RASAL2, RBBP4, RBM14, RBM38, RBM8A, RCL1, REEP4, RFC5, RGMA, RGP1, RHOC, RHOF, RHPN1, RIDA, RNF113A, RNF123, RNF25, RNF40, RPL22L1, RPL26, RPL26L1, RPL28, RPS19BP1, RPS27L, RPTOR, RPUSD2, RRAGC, RRP1B, RSPRY1, RTCA, RTL6, RTL8B, RWDD1, RXRB, SAC3D1, SAMD11, SAMD8, SARAF, SART1, SCAF8, SCD, SCLY, SDHB, SERF2, SERPINH1, SET, SETD5, SFXN5, SGSM3, SH3BP5L, SH3PXD2A, SHMT1, SHMT2, SIK2, SIN3B, SIRT7, SLC12A9, SLC1A5, SLC22A23, SLC25A1, SLC25A29, SLC33A2, SLC35C1, SLC35E4, SLC38A10, SLC3A2, SLC60A2, SLIT2, SLITRK5, SLX9, SMCR8, SMG5, SMIM26, SMPD4, SND1, SNRNP35, SOWAHA, SP9, SPEN, SPG11, SPSB3, SPTY2D1, SS18, SSR4, ST6GALNAC4, STARD3NL, STIM1, STK16, SUB1, SUGP2, SULF2, SYK, TADA3, TAF6L, TECR, TEDC1, THAP11, THEM6, THTPA, TLCD1, TLNRD1, TMED4, TMEM101, TMEM126A, TMEM14C, TMEM161A, TMEM214, TMEM234, TMEM51, TMEM8B, TNFRSF1A, TNPO2, TOMM5, TOR1B, TP53RK, TPCN2, TPM4, TPP1, TRIP13, TRIP4, TRIP6, TRMT2A, TRMT5, TSC22D4, TSKU, TSLIG3C, TSPAN18, TSSC4, TSTD2, TTC38, TTC4, TUBB2B, TUBE1, TUG1, TYW1, UBE2L3, UBE2S, UBQLN2, UBXN1, UCKL1, ULK3, UMPS, UPF1, UQCC3, USP22, UTP15, VAT1, VEGFA, VEGFB, VEZT, VPS18, VPS51, VPS72, VTA1, WBP1L, WDR12, WDR20, WDR62, YDJC, YIPF2, YIPF6, YWHAZ, ZBTB11, ZC3H15, ZFYVE26, ZGPAT, ZNF26, ZNF268, ZNF275, ZNF276, ZNF282, ZNF326, ZNF35, ZNF503, ZNF710, ZNF784, ZYX
